Gene lists read by software from the paper's tables and supplementary files (Rummagene). Names were converted to human gene symbols, whatever the organism studied; row order is not kept.

Genes (12): RYR1, SMARCB1, ANKRD11, EBF3, TMEM67, MED12, CREBBP, CHRNG, CNOT3, IGHMBP2, KAT6B, PPM1D
Column: v1.xml-Table_3-Molecular_Diagnosis

Paper: PMC13800666
